Paper: PMC11877864
Gene lists read by software from the paper's tables and supplementary files (Rummagene). Names were converted to human gene symbols, whatever the organism studied; row order is not kept.

Column: 12967_2025_6314_MOESM1_ESM.docx-0-MAZ
Genes (7): METTL14, TRIM50, ALKBH5, ZEB1, FTO, GAPDH, METTL3
